Gene lists read by software from the paper's tables and supplementary files (Rummagene). Names were converted to human gene symbols, whatever the organism studied; row order is not kept.

Genes (38): ACE, ADD1, ADH1C, ADRB1, ADRB2, AGTR1, AMELX, APOB, CBS, CETP, CFTR, COL1A1, COMT, CTLA4, CYBA, DRD3, EDN1, EGF, EGFR, ELAC2, FABP2, FGFR4, FUT2, GNAS, HTR1B, HTR2A, LDLR, LEPR, LIPC, LPL, MMP1, MMP2, MTHFD1, PLAU, PON2, RET, RNASEL, VWF
Column: 1755-8794-2-17.nxml--Gene
Caption: **1**  Initial design of unique fingerprint assay using medically relevant polymorphismsLEPRRNASELAPOBCTLA4AGTR1DRD3ADH1CFABP2EGFADD1ADRB2FGFR4EDN1HTR1BEGFRCFTRPON2LPLRETADRB1PLAUMMP1VWFHTR2AMTHFD1LIPCMMP2CYBACETPCOL1A1ACEELAC2ENOSF1/TYMSFUT2LDLRGNASCBSCOMTAMG

Paper: PMC2684120
